Paper: PMC7118858
Source: Rummagene, which extracts columns of genes from supplementary tables. Genes are given as human symbols even where the study used another organism, and not in the table's order.

Column: 13287_2020_1657_MOESM1_ESM.docx-0-Gene_symbol
Caption: well as during MSC culture expansion. Gene expression profiling was performed as described previously [**1**]  Additional file 1: Supplementary Table S1. Primer pair sequences used for the gene expression profiling [35–43]
Genes (15): PPARG, PDGFRB, BGLAP, GREM1, GAPDH, RUNX2, PDGFRA, LEPR, NGFR, CSPG4, FABP4, NCAM1, COL1A1, PEG3, ITGAV
